Paper: PMC6163550
Source: Rummagene, which extracts columns of genes from supplementary tables. Genes are given as human symbols even where the study used another organism, and not in the table's order.

Column: viruses-10-00512.nxml--Annotation
Genes (18): CD80 CXCL10 DHX58 EPCAM EPSTI1 HERC5 IFI44 IFIH1 IFIT5 ISG15 MX1 MX2 NXPE4 OAS2 PLAAT2 SAMD9 UBA7 ZNFX1
